Source: Rummagene, which extracts columns of genes from supplementary tables. Genes are given as human symbols even where the study used another organism, and not in the table's order.

Genes (43): FKBP10, SACS, AIPL1, MKKS, FKBP5, DNAAF4, FKBP14, SERPINH1, DNAJC19, BBS10, AIP, PHB1, P4HB, UNC45A, DNAJC11, UNC45B, VCP, DNAJC3, SEC63, HSPA9, CLPB, DNAJB13, BBS12, HSPB3, CRYAA, HSPB7, DNAJB6, PPIB, BCS1L, CRYAB, BAG3, HSPB8, DNAJB2, DNAJC21, CCT5, STUB1, HSPB1, HSPD1, DNAJC6, SIL1, DNAJC5, TSC1, DNAJC12
Column: 41467_2021_22369_MOESM5_ESM.xlsx-causal_genes_summary_table-Supplementary_Data_3_Disease-causing_chaperones_and_affected_tissues; 41467_2021_22369_MOESM5_ESM.xlsx-causal_genes_summary_table-Unnamed_1
Caption: Supplementary Data 3

Genes (192): ST13, HSPA1L, CCT4, UNC45B, DNAJC7, CCT7, HSPB7, PPIAL4A, TXNDC5, PIH1D1, HSPB1, VCP, DNAJB11, HSPB2, PFDN4, HSPA12B, BAG2, DNAJC24, STUB1, PTGES3, CCT8L2, PPIA, HYOU1, FKBP9, BAG1, DNAJC8, DNAJB5, DNAJC5G, FKBP1A, FKBP4, TMX2, SERPINH1, DNAJB7, DNAJC27, HSPA1A, DNAJC4, DNAJC15, PPIC, DNAJA3, CHORDC1, HSPA4L, DNAJB4, RPAP3, FKBP8, BAG5, VBP1, AIP, PDIA5, IFT25, PPIB, DNAJC6, SACS, HSPA8, DNAJC2, TMX1, PFDN2, DNAJC17, CDC37, CCT6B, FKBPL, CLGN, STIP1, HSPBP1, SUGT1, MKKS, PHB2, PHB1, HSPA6, PPID, HSPH1, DNAJB2, DNAJC5, BBS12, CCT8, DNAJC10, DNAJA2, HSPA9, RUVBL2, FKBP10, HSPB3, HSPA14, PDIA6, UNC45A, CLPB, CCT5, TXNDC11, DNAJC11, PFDN5, PDIA3, DNAJB9, GAK, DNAJC21, DNAJC12, CRYAA, HSPA12A, BAG3, DNAJC25, HSP90AA1, HSPE1, EDEM2, EDEM1, TTC4, PPP5C, FKBP7, HSPB6, DNAJC19, HSPB8, CALR, HSPD1, HSPA13, URI1, DNAJC30, TTC5, BAG6, DNAJA4, TOMM34, MZB1, SGTA, FKBP6, DNAJB6, FKBP1B, SIL1, FKBP2, TRAP1, HSPA2, DNAJC13, DNAJB14, CCT2, ERO1B, PDIA4, TXNDC12, FKBP14, DNAJC3, HSCB, P4HB, BAG4, TSC1, EDEM3, AHSA1, PDRG1, TOMM70, SEC63, PFDN6, NUDC, UXT, HSPA4, DNAJC18, TMX3, DNAJA1, CCT6A, DNAJB12, RUVBL1, DNAJC9, SGTB, ERP44, GRPEL2, CRYAB, DNAJB13, TTC36, HSPA1B, ERO1A, CDC37L1, DNAJC5B, HSP90AB1, AIPL1, DNAJC22, TCP1, CANX, TTC1, FKBP5, PDIA2, DNAJC14, TXNRD1, HSPB9, DNAJC1, CLPX, DNAJB1, DNAJC28, BCS1L, FKBP15, FKBP3, CCT3, BBS10, HSPA5, FKBP11, ODF1, HSP90B1, PFDN1, DNAJC16, DNAJB8, DNAAF4, GRPEL1
Column: 41467_2021_22369_MOESM6_ESM.xlsx-Sheet1-Supplementary_Data_4_The_differential_expression_profiles_of_chaperones; 41467_2021_22369_MOESM3_ESM.xlsx-S1_table_-_chaperone_summary_fi-Supplementary_Data_1_Chaperones_analyzed_in_the_study; 41467_2021_22369_MOESM3_ESM.xlsx-S1_table_-_chaperone_summary_fi-Unnamed_1
Caption: Supplementary Data 4

Genes (190): HSPA2, CCT6A, BAG5, BCS1L, ERO1B, ERP44, FKBP5, HSP90B1, CCT2, DNAJC15, HSPA13, DNAJB14, CCT4, CDC37L1, DNAJC11, DNAJC8, SEC63, PPID, DNAJC9, P4HB, NUDC, CANX, HYOU1, CLGN, PDIA5, HSPA14, PDIA3, SERPINH1, HSPD1, GRPEL1, DNAJC3, BAG1, PDIA4, DNAJA1, VCP, PDIA2, DNAJC18, PFDN6, DNAJC17, DNAJB2, TOMM70, DNAJC28, DNAJC1, PHB1, DNAJC4, HSPA4L, TXNRD1, MKKS, CLPB, DNAJB7, DNAJB1, DNAJC5G, GAK, HSPA1B, UNC45B, TMX2, DNAJA2, TTC1, BBS10, HSPB8, FKBP3, CCT5, HSPA12B, PFDN2, SGTB, ERO1A, RUVBL1, ODF1, HSPA5, HSPA4, FKBP14, DNAJC21, AHSA1, DNAJC6, PTGES3, FKBP10, HSPA9, HSPH1, TTC4, TXNDC11, EDEM3, HSCB, AIP, BAG4, PIH1D1, DNAJC30, DNAJC10, CHORDC1, DNAJC5B, ST13, BAG3, DNAJC27, TTC36, CCT8L2, FKBP15, VBP1, EDEM1, TCP1, HSPB3, CALR, TSC1, CCT3, CRYAA, DNAJC19, DNAJB9, CLPX, CCT8, FKBP11, DNAJB4, FKBPL, HSPB1, FKBP6, BAG6, EDEM2, PDRG1, PPIA, PHB2, GRPEL2, TXNDC5, DNAJB12, FKBP9, FKBP8, DNAJB5, STIP1, PDIA6, HSPE1, DNAJA4, TMX3, HSP90AB1, PPIB, DNAJB13, HSP90AA1, CCT6B, CRYAB, PPP5C, TRAP1, SACS, HSPB7, SUGT1, HSPB2, DNAJC25, TOMM34, BBS12, HSPB6, UXT, TTC5, PFDN1, PFDN5, DNAJC14, DNAAF4, SGTA, DNAJC16, MZB1, TXNDC12, HSPA12A, RUVBL2, DNAJB11, IFT25, DNAJB8, FKBP2, AIPL1, FKBP7, HSPA6, DNAJC22, DNAJC13, UNC45A, CCT7, DNAJC24, FKBP1A, DNAJA3, DNAJC12, CDC37, HSPA1A, DNAJB6, DNAJC7, HSPA8, TMX1, HSPA1L, URI1, RPAP3, FKBP4, STUB1, SIL1, DNAJC5, PPIC, BAG2, FKBP1B, PFDN4, HSPBP1, DNAJC2
Column: 41467_2021_22369_MOESM6_ESM.xlsx-Sheet1-Unnamed_1
Caption: Supplementary Data 4

Genes (1554): SMPD2, ALDH4A1, PRAF2, MYOF, ISOC2, AGO2, ENAH, XRCC6, GCLC, GCLM, GLTP, PRPF40A, GLRX5, RASA4, MTA2, SMU1, SFPQ, SEC23B, CPSF1, GAMT, STRN, NDUFS1, ANXA1, SAR1A, DOK1, ARID2, LGALS1, SRSF2, SEPHS1, RDH11, DNAJC8, AGA, FBXW11, UQCRC1, ARL6, LYAR, MCM5, CS, ACTR2, UBTF, RPS3, SUMF2, VAMP8, CPSF6, CDC42BPA, SYNCRIP, AIFM1, P4HA1, MTCH1, NT5DC3, ATL2, CAPN1, STIM1, SUB1, MRPL46, NID2, BAX, NUDT4, ACP6, AK2, GRHPR, RPS6KA3, CTSA, MRPL15, CAP1, TPR, CCT3, PKIG, RPS6KA4, MTHFD1, PPP1R12A, HDAC1, ZW10, SH3KBP1, GPC1, CPOX, SDF2, PHB1, BPHL, NUB1, PPP4R1, DDX27, PLBD2, MRPL32, TOM1L2, PFN1, HAGH, MPC1, TJAP1, NDUFAF2, GABARAP, RPL13, HNRNPU, MTA1, UQCRC2, CARM1, AP3S1, CTTNBP2NL, SDHA, PHGDH, PBDC1, ITPR3, IRF2BP2, FKBP2, EIF4H, SUGT1, SNAP47, COL6A2, ACP1, ERH, ARPC1B, RBM28, TFB1M, MYCBP, MYH3, SLC12A2, LAMC1, RAD21, MSTO1, MRPL4, SLC25A3, RCN1, SUCLG1, MRPL19, PYGM, PTRH2, GAK, KLHL41, NCEH1, EML1, MRPS2, PHF5A, SART1, LRRFIP1, EMC1, DDX21, GMDS, LONP1, TKT, CCDC6, ACOT2, PAFAH1B3, NHP2, DAB2, TM9SF3, CTNNBL1, RCC2, CAD, VPS37C, ATXN2, CNOT3, PI4K2A, ERMP1, AIF1L, PITRM1, HNRNPD, MYO1D, VCP, HIP1, C1QBP, IST1, MYL6B, MRPS22, USP14, NFIX, PSMC5, PTGR2, GCDH, RBM39, TMLHE, XRCC5, MTPN, DHX15, RAB34, KHDRBS1, PTGES3, ARPC5L, PGAM5, NAP1L1, PDHA1, MAPK3, HADHA, RFC3, FYCO1, TMOD3, SLC25A4, HMGA1, CALR, PRKCD, DERA, DRG2, CDV3, TMEM256, DPP9, ANLN, HEMK2, NDUFS2, RBBP9, COPG2, CLIP1, XIRP1, PTGFRN, PLCD3, RPS8, NUMA1, SF3A1, MVP, LMNA, TBC1D1, RTN2, NUCLEOLIN, CSTF2, CAT, RFC1, ATP6V1A, NDUFAF5, COPS3, SOAT1, TRIP10, PPT1, HIBCH, DAP, GNAO1, NDUFS8, LSP1, TRMU, TSC22D1, GDI1, RHOC, PTCD3, TPP1, TOM1, UMPS, CYB5R1, HAT1, RHOT1, WDR1, TNPO1, PRPSAP1, THRAP3, ACAD9, PSMG2, RASA3, FIS1, MFN1, MRPS28, YWHAZ, KIF2A, DPH6, MCM7, CBR3, NDUFV3, PABPN1, SUCLA2, PCNA, RCC1, IMMT, ALG1, AIP, MAP6, D2HGDH, CMAS, PKN2, MB, TMX1, MAP1LC3A, IK, MID1, RPA2, DHX9, EPB41L2, STK25, CDC37, BCLAF1, RNF213, MCTS1, NAA30, FAM50A, CYB5B, MYH10, NUDT21, TXNL1, FARSB, NFS1, KANK2, PTBP1, RNPEP, ATP6V1F, DHFR, TES, FKBP1A, AK1, SNRPD3, ATIC, PARP1, SP1, PPIE, STK3, PDHB, XPO1, STK24, HNRNPH2, SRSF10, ASAH1, UBA6, MICAL2, SAE1, SRSF6, SET, POGLUT1, LPCAT3, SNRNP40, SERBP1, DPP3, CHD4, RIC8A, ACSL3, EIF5, NDUFA9, RPS9, FASN, LIN7C, SNRPA1, ACADVL, SSRP1, NDUFA7, RANGAP1, EPB41L3, CEP170, TBCA, SNX12, RABL6, MTHFD1L, NAGA, NDUFA2, NDUFB8, CLASP1, NPEPPS, SUMO1, PNKP, COL6A3, NHERF1, NPM1, USP7, GSK3B, RPS26, BAZ1B, NUCB2, MPP1, TRIM16, HTRA2, EXOSC1, P4HB, OPA1, POLR2G, SUMO3, NQO1, VRK2, GYS1, MTA3, ALDH16A1, ABHD14B, DDAH1, TARDBP, CAND2, DOCK7, RYR1, BAIAP2, FLII, REM1, SLC25A12, MAPK14, GAA, SLC25A5, THBS1, MORC3, MRI1, SNTB2, CHMP3, PRCP, LSM6, DDX39B, ILF3, CNOT12, CLNS1A, MRPL10, PRIM2, HDHD3, DYNLT3, NOP58, GSR, SMARCC1, ASL, HEXA, DDX23, TWF1, HMBS, ITGA5, ACAA2, CLPX, NDUFB4, PPP1R13L, DOCK6, RAN, CSE1L, PBK, UBE3A, GLYR1, MPC2, CTSZ, RAB2A, NCK1, CAMK1, EFHD2, WLS, TRA2B, MRPS24, SMC1A, FAM120A, PPP1R18, GSPT1, PAPSS1, ACTN1, MLKL, DEK, BCL2L13, NCAM1, PLCB3, CRYAB, GLOD4, EIF2AK2, RAPH1, MATR3, NDUFS7, CCNY, EIF4E, PARL, AMDHD2, UQCC2, SLC12A4, ITGB1, THOP1, CROT, MTX2, GNL3, ELMO2, TBCB, NDUFS3, THOC1, UBA5, ADPGK, SGCD, SNRPB2, PSTPIP2, SERPINB6, TEFM, COX4I1, SPCS2, MICU2, PMPCB, PSMB5, TXNRD1, CORO2B, GNAS, PBRM1, UTP18, MED1, ATP6V0A1, TGFB1I1, SLIRP, CAPZB, MDN1, EIF4A3, SGCB, SRL, ACTL6A, SCARB2, AFAP1, BCAP29, VTI1B, NPC2, UNC45A, SVIL, ECI1, PTBP2, MRPL49, NDUFB9, CHCHD4, INPPL1, CCAR1, YBX3, GRN, PHC2, DES, PSPC1, HNRNPC, EMC3, HNRNPH1, ARPC1A, GNAI2, NDUFA11, RHOT2, U2AF2, ELAVL1, MTOR, CKB, DHCR24, MYH1, ADA, SHMT1, PRPF31, DOCK1, ZNF326, CAPG, CDIPT, DTNA, FLNB, SLC25A40, AGPAT3, PLCD1, BRIX1, MMAA, NUBP1, IDH3A, ABHD12, MIF, ATG9A, MTDH, HMGN1, SSBP1, ATP2A2, ZYX, ACOT7, TGM2, CWC22, RAB5C, OXR1, NDUFV1, KPNB1, NOP16, NEDD4L, PPM1G, GNG12, RPS27L, SF3B1, CSK, LMNB1, TUBB6, FKBP9, CHERP, SUN2, MRPL39, CRYZ, UAP1, NAMPT, CTNND1, ALDH3B1, PGD, ATP2A1, SPR, TECR, PUS7, SNRNP70, CASQ2, MAK16, UEVLD, IFI16, CHCHD3, CCT6A, PRPF8, GBA1, UBA3, CCT7, PLD3, SOD2, HINT2, ATP6AP1, FAM91A1, MON2, CALU, PFDN1, YWHAQ, VDAC1, MYH7, IVNS1ABP, ANPEP, TSLIG3A, RAB3GAP1, IPO5, RBFOX2, MOB4, COX20, ATL3, TIAL1, TAX1BP3, SCCPDH, BCAT1, GPT2, NUCKS1, SNTA1, PIR, DDX46, ELP4, SMC2, CFL1, CRK, CYB5A, CERS5, AGL, TRAPPC3, TNNC1, PISD, ITCH, DNAJB11, MPI, DHCR7, DPYSL2, MAOA, WASF2, HNRNPM, ATG5, RPAP3, LRRK2, TPM3, STMN1, SIN3A, ADRM1, CNOT7, PPIA, RAI14, NUP50, TCEA1, RAD50, NUDT2, LRRC40, NCOA5, EML2, HCFC1, GNS, RANBP9, AKR1B10, EHD4, GLRX3, ATAD1, SRSF7, CTSD, AKAP1, DDX19A, DERL1, PDLIM1, LZTFL1, HMGB2, CPNE1, HDLBP, MLEC, PYCR2, BAIAP2L1, CHCHD5, CERS2, IVD, GRPEL1, IL1RN, SRSF9, CNBP, AIMP2, AHCTF1, COX7A2L, SMARCAD1, PRMT1, DNMT1, CTPS2, UQCRFS1, DDX18, SDHC, NDUFB10, FAM162A, SYNE3, PRPF4, WNK1, TFAM, MRPL24, ACAD8, SUPV3L1, AMACR, HSP90AA1, IRGQ, POLDIP3, NDUFB7, ALDOA, MTAP, GOT2, PDLIM5, STRIP1, ITPA, SMC4, ALAD, AP1M1, SLC9A1, ARPC4, ENO1, NEXN, SH3BGRL3, NSF, FBN1, GNB1, EPHX1, CIAO1, VAMP5, OSBP, PA2G4, TXNDC12, ADD1, PGK1, SF3B2, PPP2R5D, PREP, MRPL53, HSPB8, PACS2, PTGIS, NUP205, ATP6V1D, SRI, PMPCA, COPG1, SPTLC1, ANO10, CHD1, APOBEC2, TUBG1, GLO1, GLIPR2, HGS, DPYSL3, MYO5A, EFTUD2, TIMCC, RALA, RAB6A, GAPDH, MCU, PRDX1, SRSF3, ACTR3, BASP1, BIRC6, ARPC5, BABAM1, DNM2, LGALS3, FUBP3, SMARCE1, SMNDC1, ATP6V1C1, CD44, ACTC1, TOLLIP, WFS1, SOD1, PBXIP1, UBE2K, USP5, FKBP8, SSB, PSMD1, DCLK1, PFKM, PPIC, TRIM72, MYH4, POLR2A, PCYOX1, VAC14, APEH, RNF20, LIG1, UBXN4, MYEF2, TTN, CHMP2B, SNRNP200, SQSTM1, KGD4, DNPH1, ACIN1, MGAT1, EIF4A2, DDX42, MRPS27, HSP90AB1, MCM6, TARS2, NDUFA5, HNRNPLL, ENO2, FECH, HSD17B10, IDH3B, PTK2, HSPA14, MAPKAPK2, RPL14, RABGAP1, LRPAP1, ARL8A, S100A16, ENO3, SCAMP1, RNF2, TANC1, IMPA1, LBR, INF2, UQCR10, CASP8, HMGCL, RAP1GDS1, HNRNPAB, OXA1L, COL6A1, APIP, SPRYD4, COBLL1, FILIP1L, NUP214, SLC12A7, NIPBL, AACS, FUBP1, COBL, GNAQ, PC, PREB, SMS, ARF4, IDH3G, ESD, PGM1, PRDX4, CAPN2, AAMDC, RDH13, DNAJC11, SCFD2, MRPL13, MRPS23, PRKACA, PAICS, PON2, AARS2, NCAPD2, ABLIM1, PRDX3, PEX3, KIF5B, STUB1, PARP4, MCM2, NT5C3B, MIPEP, DNAJA2, CCT8, HP1BP3, USP47, LSM3, BLMH, CREB1, JSRP1, MRPL21, GOLGB1, CBX5, PXN, GHITM, SLC27A4, WBP11, MCM3, CLTB, TSFM, UGDH, HNRNPL, KDM1A, SMARCA5, DYNC1LI2, RPA1, DBT, LETM1, AFG3L2, MDH2, ARL3, MRPL1, RBM17, ACADM, ANXA2, CCDC141, RHOG, CIRBP, RAB11FIP5, GOLGA5, CHMP4B, LXN, AMPD2, PALLD, ANO6, PTK7, TMED7, CCT5, STAT3, NUP93, RRAS2, NSFL1C, HINT1, TRIAP1, XRN2, SH3PXD2B, GMPS, DUT, API5, TPT1, APOOL, NUP37, RFC2, LARP7, SH3GL1, COL4A2, WDR43, SURF1, VWA8, SCP2, SF3A3, NDUFAB1, NEK9, RALY, TUFM, RPL27, TRIM28, SLC25A20, VIM, WDR5, NDUFS6, COL8A1, FBL, TMPO, NDUFB5, PPIH, LDHA, CISD1, ENPP1, ALDH2, TMTC3, RAB18, POFUT1, SFXN3, SNX4, PMVK, PPP2R1B, RUFY1, EPHA2, RHOA, UTP15, ARGLU1, TCP1, HSP90B1, NRAS, COQ9, PTTG1IP, MYL1, GALNS, NUP43, PSMC3, OSTF1, PHLDB2, NBAS, THUMPD1, AP1S1, RCN2, PSMD5, ROCK2, CNN3, ANXA11, EMG1, DAPK2, AKAP8, DLAT, MRPS26, EXOSC7, CCT2, FMR1, ECHS1, HSPG2, DDX5, NUP153, NUP133, DECR1, HACL2, CKAP4, SMARCC2, ACBD3, GABPA, NDUFA3, SMARCB1, RGPD2, NQO2, PPAT, PDLIM4, PEBP1, IRS1, LY75, CASP3, ERP44, OGDH, NFU1, GOLGA2, PURA, DAG1, MECP2, MBNL1, IARS2, ZC3HAV1, IRF2BPL, VDAC2, LIG3, LCMT1, CD151, SUPT16H, FAH, NAA35, AKAP13, POLDIP2, MCM4, PPWD1, DIMT1, CAND1, CD81, SCAMP2, PAFAH1B1, MYO18A, NDUFC2, USO1, TUBB3, NDUFA13, NASP, FEN1, NEK7, SORBS1, CAP2, SF3B3, ARMC6, SUN1, DNAJB6, NDUFAF1, LETMD1, CPSF3, GLUD1, MCCC1, GYG1, SEC62, ZC3H14, TIMM9, EMB, HK2, SUZ12, DPP7, CDK4, GNB2, SEC23A, MCAT, U2SURP, UQCRB, ARFGAP3, SNW1, TSR2, UNC119B, TMEM11, TMOD1, S100A10, ACAT1, NOP56, MTFR1L, RAB3GAP2, ZFP36L2, LMF2, HSPB1, STT3B, ATP6V1G1, PGRMC2, EXOSC4, MRPL16, MYO1B, HSD17B4, FKBP10, MARCKSL1, HYOU1, PPOX, CRABP2, TAGLN2, NEB, PDCL, HSPBP1, PITPNB, AUH, ITGA7, SMYD5, FHL2, PIH1D1, TMED10, LARS2, MCCC2, SNX2, NDUFB3, LEMD2, FXR2, CAST, EIF6, TRADD, MRPL38, BCAP31, STIM2, GNPAT, ETFB, NUDT14, ARFIP1, PFKL, CPT1A, CPT2, MRPL55, EIF5B, GALE, HSPA1L, RUVBL2, TJP2, STAG2, FN1, ADH7, AKT1, TUBA4A, CACNB1, JPH2, RPS27A, VASP, TOR3A, SLC2A1, EXOSC8, ANXA4, ACTA1, AMBRA1, EHD2, TCERG1, DNAJC10, EPS15, FKBP3, HDHD2, ALDH9A1, MYBBP1A, DCUN1D1, MYOM3, PURB, SUMO2, STOML2, PGM2, DLST, MAP1B, FLNA, SRM, MYBPH, USP4, DDX6, PDS5A, TRABD, CLYBL, DLGAP4, NDUFA10, PCCA, MAPRE3, RPA3, CORO1C, DCAF8, SLC25A11, RPL31, CYP20A1, NT5C, ATP6V1B2, RFC4, ARPC2, EIF1AY, MICALL2, STAM, MRPS31, IMPDH2, GATAD2B, ADO, PML, SRSF11, TMEM33, DHRS7B, AK3, PNN, PRDX2, PRDX5, MAP1S, CYC1, SAMM50, TIMM44, DHX36, MACROD1, ARL8B, NUDT5, TUBB2B, UQCC1, SEC24D, YWHAH, STRN3, TRIO, MYL11, PI4KA, TMEM43, SPECC1, LGMN, QRICH1, STXBP1, MRPL37, SRRT, NONO, GNAI3, AKAP6, TPPP3, RAB31, SLMAP, ELP2, PDS5B, RP2, PUF60, DLD, ABHD11, FAR1, CFDP1, DCAKD, NDUFA8, ARMC1, STX8, SNX6, UBE2I, AHCY, IGF2BP2, TOE1, NFIC, BIN1, GNG5, TSC22D2, VAPA, ACADL, RALB, MAN2A1, PFDN6, SMAD2, FERMT2, ETFA, FSCN1, AHCYL1, BUB3, SETD7, PKN1, NDUFA6, CCDC12, OCIAD1, MRPL11, PLRG1, CACNA2D1, NSUN2, CCT4, STIP1, PGAM1, SRP72, HIBADH, SMC3, NOL3, ARL2, NDUFS4, MYL6, ARHGDIA, TOP2B, IPO7, MECR, UBE2J1, TNNI1, ARL6IP5, TNRC6B, CASP7, MRPS9, PCCB, SDHB, NDRG1, HSPA1B, MLST8, LACTB, MRPL9, MRPL23, ATP1B1, LSS, L2HGDH, VPS35, GSTM5, TOMM40, DUSP3, PNP, CDS2, PGRMC1, UBLCP1, GPD2, ACLY, PFAS, REEP5, GGCX, PDHX, CRAT, CBR4, CD2AP, QRSL1, ASPH, RMDN1, COX17, CDH2, ACOT9, MRPL28, RBBP7, SRSF1, PYGB, UAP1L1, RPTOR, PKM, RAB21, ADCK1, UBA2, GMPR2, SLC25A10, GPX4, EZR, FXR1, MRPS30, JUP, NFKB1, PDP1, LMNB2, ARHGAP5, CDK1, CCDC134, NDUFA12, GDI2, SNRPD2, HCCS, CFL2, TBK1, CLIC1, SURF4, THEM6, PCBP4, TIMM50, UCKL1, MRPL14, LSM4, SUOX, SMCHD1, TMED2, SH2B1, PDLIM7, SERPINF1, DNM1L, SERPINB1, PRKAR2A, RPN1, PRPF19, RDH14, MDH1, CLTA, MRRF, RPL5, PHB2, KHSRP, PTBP3, ACADS, VWA5A, MRPL44, IQGAP1, CHCHD1, TNNT2, ETFDH, CTH, BTF3L4, ANAPC1, PRKAR2B, TBL1X, SMARCA4, SYVN1, CCDC51, SNRPF, FDPS, HNRNPK, SGTA, ASS1, TACO1, SYNC, SACM1L, ATG3, AAAS, DVL2, LAMB1, PDIA3, IFITM3, NUDT16, NACA, ISYNA1, LDLR, CPSF2, FKBP4, TXNDC5, ACO2, PDAP1, SLK, MAGOH, MRPL12, BCAT2, NUCB1, PAK1, PRKAR1A, RTN4, LRPPRC, ANKFY1, TPD52, MSI2, TPST2, LPP, CEBPZ, ADPRH, VPS13C, RPS12, SEC23IP, BROX, FSTL1, NUP54, RUVBL1, ARHGEF1, DTYMK, SYNPO2, PAK2, NDUFV2, CD276, PFDN5, RBBP4, POGZ, PLGRKT, GANAB, NDUFB11, MRPL22, UTP6, ACTR1A, SHC1, AKT2, ACOT13, FABP5, ABCD1, KLC2, FADS2, MSH2, DNAJA3, TNNT3, ACTG1, ISCU, TRMT5, PACSIN3, PTGS1, GSTP1, TMX4, CTBP2, PTGR1, APRT, RPF2, BICD2, TXN2, SLTM, LASP1, ISCA2, AHNAK, SEC16A, EBP, VCL, PCNP, TCOF1, LIAS, BCS1L, COX5A, GFM2, S100A4, UACA, G6PD, COX6B1, DDI2, PRRC1, CBX3, MTCH2, AIDA, FUNDC2, EIF5A, HNRNPF, GFPT1, ELMOD2, CUL5, CAV1, LLGL1, PCBP2, NUDCD1, BZW1, SWAP70, MICU1, PDCD11, UQCRQ, NEU1, SYNPO2L, ARHGEF7, ACSF2, VRK1, PSIP1, ME1, HADHB, CNN2, COXFA4, GSS, TRIM25, MRPL47, ARMC8, COX6A1, ACSL4, BSG, MKI67, NAE1, KLC1, PSMG1, FARP1, PRPS2, CDC42BPB, CSRP1, OPA3, RANBP1, ECI2, CTSV, HNRNPA0, PPFIBP1, NOSIP, ITGB5, CHCHD6, NXN, FLNC, CTSB, HADH, VDAC3, ACTN4
Column: 41467_2021_22369_MOESM10_ESM.xlsx-Figure_3b-human_gene_name; 41467_2021_22369_MOESM10_ESM.xlsx-Figure_s5b_bottom-Gene_name; 41467_2021_22369_MOESM10_ESM.xlsx-Figure_s5c_bottom-Gene_name

Genes (65): CCT4, DNAJC8, HYOU1, DNAJC10, TCP1, VCP, FKBP8, PIH1D1, CCT8, PHB1, DNAJB11, PFDN6, BCS1L, PPIA, PPIC, SGTA, PDIA3, STIP1, PHB2, FKBP9, HSPA14, HSP90B1, PFDN5, DNAJC11, HSP90AA1, CRYAB, GAK, HSPBP1, GRPEL1, STUB1, TXNRD1, HSPB1, ERP44, HSPA1B, CCT5, CALR, HSPB8, SUGT1, DNAJA2, HSPA1L, PTGES3, RPAP3, DNAJA3, FKBP4, TXNDC5, CCT2, FKBP1A, HSP90AB1, AIP, FKBP10, P4HB, TMX1, FKBP2, FKBP3, CLPX, CCT6A, RUVBL2, TXNDC12, UNC45A, CCT7, CCT3, PFDN1, RUVBL1, CDC37, DNAJB6
Column: 41467_2021_22369_MOESM10_ESM.xlsx-Figure_3c-human_gene_name; 41467_2021_22369_MOESM10_ESM.xlsx-Figure_s5b_top-Gene_name; 41467_2021_22369_MOESM10_ESM.xlsx-Figure_s5c_top-Gene_name

Paper: PMC8042005 (part 1 of 2)
